Gene lists read by software from the paper's tables and supplementary files (Rummagene). Names were converted to human gene symbols, whatever the organism studied; row order is not kept.

Genes (21): CALCA, CCL17, CCL2, CCL5, CSF1, CXCL13, CXCL9, ICAM1, IL10, IL13, IL15, IL17A, IL2, IL3, IL4, IL5, IL6, IL7, PF4, TIMP1, TNFSF8
Column: main.nxml--Unnamed_0
Caption: protein-1γ and tumor necrosis factor receptor-1 reached statistical significance, when compared with doxorubicin alone (**Table 1**)  rRIC Globally Antagonized Doxorubicin-induced Alteration of Inflammatory FactorsBLCCD30LEotaxinEotaxin-2Fas LG-CSFGM-CSFICAM-1IFNgIL-1aIL-1bIL-2IL-3IL-4IL-5IL-6IL-7IL-10IL-12p70IL-13IL-15IL-17IL-21KCLeptinLIXMCP-1MCP-5MCSFMIGMIP-1aMIP-1gPF4RANTESTARCTCA-3TIMP-1TNF-αTNF RITNF RII

Paper: PMC8352345
